Source: Rummagene, which extracts columns of genes from supplementary tables. Genes are given as human symbols even where the study used another organism, and not in the table's order.

Genes (16): CCL27 CXCL1 CXCL12 CCL5 CCL21 CCL22 CXCL13 CCL28 CXCL2 CX3CL1 CCL11 CXCL10 CXCL16 CXCL9 CXCL11 RARRES2
Column: DataSheet_1.docx-3-Name
Caption: abundantly expressed in neutrophil granulocytes (19, 21). MPO-positive cells showed clear neutrophil-like segmented-nuclei ( **Supplementary Figure 1**)  Click here for additional data file

Paper: PMC8089383
